Source: Rummagene, which extracts columns of genes from supplementary tables. Genes are given as human symbols even where the study used another organism, and not in the table's order.

Genes (309): C4BPB, DUSP2, SCG2, KCNIP1, MAOB, FBLN5, OLFM3, NQO1, CDC123, NFKBIE, NDUFA6, FBXO9, SCOC, TRIM67, FBXL16, SLC25A3, NUP42, CIDEC, TBC1D2B, SMARCA4, CAP2, ILK, AFF1, AANAT, PDYN, C4B, ARID5A, RAB40B, SCG5, EPHA2, PNRC1, KLF10, TUSC2, TCEAL4, PLIN2, SLC32A1, FURIN, TMT1B, ANGPT1, WSB2, TNIP2, DHRS3, HSD17B1, GNRH1, TRPC3, NDUFB9, EPS8L2, TXNDC5, CPVL, PIK3CG, VLDLR, RGS4, SLC16A2, HTR2A, ACTB, PGAM5, CFHR1, METTL14, HIPK3, FERMT3, NMU, HTR2C, CYTL1, SYNDIG1, BOC, TNFRSF10B, CALML4, RAF1, PCSK1, KCNK3, EPCIP, STEAP3, TIMM8B, OAT, BEX4, FREM3, C20orf141, NRXN3, BASP1, NEBL, RAB3C, BHLHE23, CFC1, PPP1R7, SRGN, BEX2, CYCS, ROBO2, TENM2, NDUFV1, ATXN3, EMP1, WEE1, HOMER2, UCHL1, NDUFV2, TAC1, ADCYAP1, RNASE6, NDUFA1, GARIN5A, PTPN5, IFI30, SIRT5, GAD2, BCL6, MMEL1, EGR2, HMGN2, CRH, DOK1, CYP39A1, HAP1, NREP, ALOX5, TBC1D1, VSIG4, GADL1, RNASET2, CAMK4, CCT6B, TGFBR3, NEFM, VWF, CDK2, HSPB1, ATXN3L, ZNG1A, LY86, PNMT, LHX6, FXYD5, HVCN1, DBI, CIRBP, PRDM2, TMEM120A, CCL2, ARF1, CCND1, NDUFB2, RPL39, HLA-DRA, PRELP, TNFRSF12A, COXFA4, PNOC, FOXC1, SERTAD1, CDKN2D, BDNF, TXN, NEK2, NOVA1, UNG, ICA1, KIT, SERPINA3, PPP4R4, VIP, SPRN, AGER, MAPKAPK2, STRIP2, SHMT1, ETF1, TIMP1, MZT1, CA10, GOLPH3L, GRP, TASP1, SLC6A12, SLC22A5, ZC3H12C, ADD2, S1PR1, MAP3K3, ERBIN, DGKG, AKR1C3, BEX1, GABBR1, BEX3, SOBP, NHERF1, ARAF, SPEF1, MAGI1, VRK1, STUM, CNTN6, NUPR1, ELL3, FBLN7, NDRG3, RREB1, DHRS11, CBLN4, NDUFB1, TNFRSF1B, GEM, OPRK1, YAP1, PENK, SARAF, PLPP1, IL18, ANXA3, MYB, SLC43A3, RELL1, SLC31A2, KLHL6, LPL, CTNNA1, PIAS1, ECHDC3, AIMP1, SQOR, STXBP4, SLC4A11, BMP7, PTGFRN, ATP5IF1, BTG1, TMEM151B, HOPX, STAT5B, HSD11B2, RNF112, HAPLN3, TUBG2, NGFR, GPR34, PARP16, EMP3, TMEM38A, FBXO2, PGRMC1, SYT1, ITPKB, CRHBP, ABI2, CHDH, GFAP, CA4, RNF157, ANXA2, TOX3, MRPS5, MEST, NDUFA12, RHOQ, MPPED2, PARD3, AIMP2, MITF, DUSP6, UQCRFS1, AKAP13, SOS1, ATP5MC1, CHD1, SNED1, S100A6, SSTR1, ACOT7, CLIC1, PHLDA2, GPSM3, ATOH8, PLAGL1, ACAD9, ZNF558, PPP1R11, SIM2, GALNT11, SPTAN1, STK3, C11orf24, SLN, HIF3A, TPM4, CCDC106, ZBTB16, NXPH1, PPEF1, CD8A, SCG3, ARHGEF40, TNNI2, ATP5F1C, AIG1, HTR7, CHGB, TPD52L1, CASZ1, RPS6KA1, DUSP4, SHOX2, MICA, SPON2, CFAP126, RIMBP2, DNAJC6, LRRC1, ROM1, MN1
Column: 41598_2021_93085_MOESM7_ESM.xlsx-String-db_Mapping-preferredName
Caption: the bottommost 157 genes of fold change were selected (Genes sheet of Supplementary File **6**)  Supplementary Information 7

Genes (16): GNRH1, TNNI2, SLC4A11, MRPS5, ARF1, RPL39, ATXN3L, CHD1, HAPLN3, MN1, ECHDC3, FBXL16, MAOB, FBXO2, AANAT, RNASE6
Column: 41598_2021_93085_MOESM3_ESM.xlsx-Rule_Induction-Attribute
Caption: and assign a weight to each attribute. They were (1) AdaBoost + Decision Tree, (**2**)  Supplementary Information 3

Genes (10): CRH, SHMT1, SPTAN1, SLC6A12, TGFBR3, CTNNA1, HLA-DRA, CFAP126, PDYN, BEX3
Column: 41598_2021_93085_MOESM3_ESM.xlsx-Decision_Tree-Attribute
Caption: and assign a weight to each attribute. They were (1) AdaBoost + Decision Tree, (**2**)  Supplementary Information 3

Genes (9): BHLHE23, MMEL1, ETF1, NREP, MAOB, DUSP4, SOBP, CRH, GNRH1
Column: 41598_2021_93085_MOESM3_ESM.xlsx-Gradient_Boosted_Trees-Attribute
Caption: and assign a weight to each attribute. They were (1) AdaBoost + Decision Tree, (**2**)  Supplementary Information 3

Genes (1075): SAMD5, CROCC, SMC3, HSD17B1, ATOH8, ATXN3L, ZC3H12C, ACTR1B, HAUS8, CAMK1D, SKIC8, PID1, CALML4, DNAJC1, TRIM36, RCC1L, SRPX, LPCAT2, CCL2, SLC24A1, SGSM2, NEK2, OCIAD2, HMG20B, ITPKB, WSB2, BEX3, SLC7A6, NDRG3, DVL2, NDUFB2, TMEM120A, RBCK1, PLIN3, CHIC2, CYP26A1, SMARCA4, MAK, TSPAN8, UQCRFS1, SYT1, TAC1, PPP1R3B, CCDC18, SSH2, AOX1, PIN1, MRPL28, GPAA1, LGR5, TBL1X, ANXA3, SLC1A6, ARHGAP44, CRYBA1, MMD, HSPD1, MOAP1, CLTC, GAMT, VNN1, VWF, EMP1, ANGPT1, ILK, CLDN6, NDUFB1, SPEF1, KTN1, RUNX3, DGKG, SERTAD1, CAP2, RBBP6, TXN, EMCN, GOT1, F10, IL6ST, GMNN, TIMM8B, WFS1, R3HDM1, FCGRT, PRELP, TUBAL3, SMCO4, PNMT, VCAM1, DLEU7, ZC3H12B, KBTBD6, GADD45B, ABR, H2BC5, LILRB2, GPC4, PENK, PLEKHM1, UPF3B, TBC1D10C, DST, KANK3, GNA13, C1QTNF4, TCEAL5, CCM2, NXPH1, DUSP6, NGRN, HIPK3, TMEFF2, FREM3, IYD, ENDOG, EPS8L2, SHOX2, SLA, SMLR1, PPM1H, TMEM141, NHERF1, LPL, RIMBP2, BRPF3, KRT18, RNF11, KCNS2, DDX25, PNRC1, ANKRD10, PGBD5, ME3, IFI30, CENPL, MRPL15, CIDEC, SSTR1, IL13RA1, VDAC1, PABIR3, UCK2, ATP2B2, LHFPL4, AVEN, ALOX15B, LPXN, ARID5A, SEC61A2, PHKA2, HMGN2, SPECC1L, SLC2A9, BACE2, SLC25A4, SAP30L, NFIA, ADTRP, CERT1, AIMP1, EPHA2, RSPO3, UNC13A, HECW2, CSTF1, ADGRG1, RNF25, NETO2, PCSK1, MAP2K3, ATP9A, CYCS, SLC30A1, CAMK4, ROBO2, TRIM14, ARF1, LAPTM5, IGF2R, NAA38, MND1, CAPS, NRG1, PIAS2, ANKZF1, WWP1, CACNA1G, SERPINI1, FUT8, HEXIM1, GPRASP2, GINS1, RBP5, TRAF3IP2, PPP1R11, DUSP4, DPCD, F5, RNF180, HMGCS1, DNAJC8, MPPED1, MAP2, PRDX3, ACOT7, CLCA1, ZCCHC2, PLAAT1, DBI, PER1, BPNT2, C4B, FXYD6, HCLS1, LRRC1, RCBTB1, NFE2, OLFM3, ATP5IF1, TSLIG3A, AIMP2, NELL1, NEGR1, SPINK2, NFKBIE, ATXN3, NPTN, SLC22A5, STARD3NL, CXCL17, BCL6, COL26A1, SNED1, CCL4, SOS1, ADD2, EGR4, SRGN, ZNF696, LRRC4B, ODC1, POLR3K, TMT1B, NOVA1, C11orf24, CLDN23, NDUFA6, RAB6C, SPATA32, MAST3, LHX6, AKAP13, ZFHX3, RGCC, MFNG, UQCRQ, PCLO, FLI1, ZNG1A, PRR15L, RAMP1, RPL10L, LNPK, LAMB2, MARVELD3, SLC25A5, MBD1, ABCC12, ANXA1, CRH, CHGB, MYH2, FNDC8, SULT2B1, FLRT1, SLC52A3, GFAP, CCNI, EMP3, APOO, RIMS3, ARPC1B, LIMK2, SLC32A1, NDUFA12, ITFG1, ANK3, ETF1, KLHL6, CBLN4, TNFRSF12A, CTXN1, RPS6KA1, MAP3K3, ACADVL, ARPP19, MS4A8, GTPBP8, TMEM208, YAP1, SLC22A2, UGDH, GPR34, CLTA, ALOX5, RAB40C, SLC17A9, PRSS2, FAM167B, SLC35B4, TEP1, CCDC122, ZFP36L1, CASP7, TNIP2, PARD3, FHL2, HSD3B7, SFI1, BCL2L12, CD59, HAP1, GALM, GOLT1A, VIM, S100A4, STX1A, HPRT1, FLYWCH1, CALCOCO1, RAB27A, ICA1L, TMEM245, GBP2, N4BP1, PLAGL1, TPM4, LIPF, HTR7, GABPA, TP53I13, HSPB1, REL, AIFM1, PTPN9, NME2, ELOVL7, STRIP2, CDK2, SLC6A12, TRIP6, SQOR, ANO2, NCF4, C3, MMEL1, B4GALT2, PRPH, ANTKMT, TUBG2, PNLDC1, HSD17B8, CCDC81, C20orf141, OPRK1, UQCC1, TCEAL2, FBXO9, NLK, SETD1A, NRIP3, PHLDA2, CEBPZ, EHD3, POPDC2, MYPN, BEX2, UNC93B1, MITF, STK4, GJB2, NDFIP1, MPPED2, STUM, ANGEL2, BST2, OR2H2, LTBR, TMEM243, RPL39, DMAC1, FABP3, STEAP3, GALNT14, NMU, PRPF40A, ARF3, PBLD, SFPQ, PTPN5, TNFRSF10B, LIMD2, OVOL2, TOX3, NUP42, P4HA2, TRIM67, PCP4L1, ARHGEF25, RFPL1, NDUFA1, AGAP2, ACTR3B, SHMT1, RAF1, ICA1, MACROD2, LIPG, PPME1, CCND1, TMEM106C, DHRS3, MAPK9, EHD1, EHBP1, SYT10, GUSB, ATF7IP2, SETDB2, CRYBB2, IFITM1, LRRC8C, MOB4, DDC, NRSN1, PTTG1IP, THBS2, USP3, CXCL14, GYPC, BEX5, STARD10, SPTBN5, ATP6V1E1, ST6GALNAC2, ZDHHC18, UNG, PROS1, BRI3, PILRA, MICA, COPZ2, RAB3C, ADGRG7, PIK3CG, CYTL1, ASB8, SV2B, KRT5, MAP3K9, TMEM65, TENM2, GLRX5, KRTAP4-7, HAPLN3, CD200, SLC27A2, DDIT4, BOC, UMPS, SLC16A4, CCDC87, TBC1D2B, MAPKAPK2, BDNF, TAS2R40, RTL6, UCHL1, SPACA9, COX5A, HLA-DRA, DNAL4, GOLGA1, CHSY1, KIAA1549, RAB40B, IGDCC4, SEC63, TENT5B, BHLHE23, HTR2C, KATNA1, C18orf21, LRFN2, ST6GAL2, QTMAN, IL18, CTNNA1, HIF1A, LAPTM4B, GPX4, CA4, MYCBP2, SLC31A2, ATRNL1, HSD11B2, ZNF682, OTUD5, AK3, ACTN2, BTBD10, DDN, SLITRK6, MORN1, EGR2, RELL1, VRK1, PDYN, H1-2, SLC25A15, SPRN, CORIN, CRYAB, SLC25A42, SPIB, NXPH2, TBX15, DSE, OLFML2A, NEBL, PRKAA1, S100A11, AQP5, CX3CL1, WEE1, ARPC5L, S100A6, BTG1, C10orf105, ADORA3, BMP6, CYP39A1, OR13F1, TAGLN3, FBLN7, GNRH1, SLC41A2, SH3TC1, CLEC3B, SMAD1, CAB39, LMNA, SGK2, PJA1, ST8SIA4, FPGS, IL17RB, PNOC, OTULIN, UQCC4, FRMD8, PSORS1C1, LCLAT1, RELB, GCNT4, ITGAM, ANXA2, WBP11, SLC7A2, IDI1, ODF2L, UBE2E3, SOBP, TMBIM1, CHML, SMARCA2, IGSF21, RASL12, MSR1, ERBIN, DIPK1C, CFI, FAM161B, MOB1A, TRPC3, MGST2, SLC4A11, HACL1, SLC46A1, MRPS5, GNG3, FOXC1, ZBTB16, STK3, GNB5, ISLR2, TMEM170A, MRPS31, ABI2, RNASE6, BASP1, TMEM132D, LILRB1, COMMD9, CNFN, ECHDC3, KLHL21, HVCN1, MTCL1, KIF12, IDI2, FURIN, STRAP, GNG5, PCF11, CA6, CTSH, CASK, WNT2B, TMEM126A, DPP6, SERP1, ATP1B3, SLC25A3, NEFM, LDOC1, FCGR2B, KLC3, ATP11C, PPP1R7, BLCAP, LYRM1, PRR29, RBP4, PHF14, NR1H3, ALDH1L1, PTGFRN, RNASET2, BEX4, EIF4A2, TMCO6, DYNC1LI2, SLC16A2, GALNTL5, TXNDC5, PPP4R4, TGFBR3, FXYD5, CP, TOMM70, ANO8, PIAS1, VLDLR, OGFRL1, EZH2, TNNI2, PLA1A, POLDIP3, NRXN3, MEAF6, CRHBP, CHCHD2, ADAMTS2, CHAF1A, LLGL2, FBXL5, FHOD3, PPP4R1, HOPX, ARMH4, SPCS3, TCIRG1, GAD2, GRP, CHCHD6, CDKN2D, WDR70, NOAZFP, RASL10A, FIBCD1, HOMER2, MAGEH1, SLN, IL33R, KLF10, ADAMTS1, DUSP2, ROM1, SYNGR2, GSTM4, TNFRSF1A, KIT, ETAA1, STXBP4, KALRN, ATP5MC1, LPP, RNFT2, STARD8, CPVL, CD2BP2, PPEF1, AIG1, DDX17, SIRT5, MSANTD3, FZD7, ANG, ZNFX1, RAD23A, LRRC8A, CNOT12, CEP170, TMEM14A, LAMP5, STK38, FGF19, SAT1, CYBRD1, TMEM121B, CEP89, TMEM176A, STAT5B, KHNYN, COXFA4, FCER1A, ITGB4, FLII, SYTL1, LNP1, HIVEP2, MLIP, LARP4, CFC1, SLC27A3, C4BPB, UBE2D4, ACTR2, TOX, THOC7, RGS4, NONO, BMP7, BEX1, OAT, TNFRSF1B, VDAC2, PDE6D, GOLPH3L, LY86, CFHR1, SCG2, SCG3, RNF157, CAMSAP1, ABO, CEACAM19, RDH12, USP42, CD8A, CDC123, LCAT, GEM, LAMC1, IFITM2, PML, PCDHA3, GPSM3, ABCA1, NHLRC1, TMEM176B, SYNDIG1, RHOQ, PLIN2, ARHGEF10L, SOCS4, HERC5, ANTXR2, P2RX5, MAOB, EMP2, COPB1, KCNN1, EHBP1L1, NOL7, PIMREG, CFAP126, EFNA4, C1QA, NECAP1, ATP8A2, CABYR, PRKACA, ELL3, ZMIZ2, MYB, SLC2A5, CCDC106, NFX1, MPP7, PLK2, TNFRSF10D, ARPC2, PRDM2, PARP16, TMLHE, ATP5PF, C12orf57, RTP3, ADCYAP1, PHKA1, BAG1, GPRC5C, IL10RA, ITGB1, PTS, EVI2A, FRMPD4, NDUFB9, UBTD1, VSIG4, IKZF1, SLC43A3, TAP1, ASNS, KCNK3, RHBDF1, LILRA5, SLC1A5, NELL2, PCDH8, SIPA1L2, ZNF652, TSPAN5, CLIC1, SPSB1, PLOD2, AGAP3, SLC43A1, PARL, ATP5F1C, C6orf15, ADIPOR2, WAPL, HPS3, CNTN6, RRM2, TMC2, RUNX1, PNPLA8, CCNA1, LZTR1, ARAF, CALCOCO2, NDUFV1, FOXM1, EIF2B3, PXN, TCEAL4, TMEM121, FBLN5, CYFIP2, ZFX, TBC1D1, ARHGAP45, TIMP1, ITGA7, POLR2K, HDGFL3, KDM5C, CLEC2B, DNAJC30, ARL4C, HNRNPA0, ARL14, TSPAN14, CBFB, ZNF558, SCG5, PGRMC1, DYNC1H1, SLC5A3, DDX10, P3H1, B3GLCT, PPP1R2, KIF9, FERMT3, ATP2A2, RNF130, AKAP8, NIPSNAP1, SIM2, SESN1, LY96, VBP1, OR7G3, ADARB1, FBXO32, MARCKS, ATXN1, SMURF2, RASGEF1B, CIT, HIF3A, GRM3, PEX19, RAB13, IGFBP5, CNN2, MID1, SLC26A1, PLPP1, MOGAT2, FAM186B, ARF5, CCDC85A, DDHD2, TTC9B, SIRAL2, PLCD1, EPS8, CALML3, CXXC5, SPRR4, PPP1R14C, SCUBE1, BZW2, MEST, IQGAP2, VTI1B, DNAJC5, C21orf91, HTR2A, NUP50, CCDC88B, SEMA3G, GABBR1, VIP, SERPINA3, KLHL14, MS4A4A, HMOX1, SEC23A, FBXO2, ZNF862, CNTN3, MEF2B, PTPN3, EPCIP, NDUFV2, CPQ, SPTAN1, TUSC2, ATL1, SLC18B1, NREP, S100PBP, ZMAT1, FGFRL1, GSTK1, EGR3, MORC4, RASSF8, CELF6, GSG1, CHDH, BNIP1, NGFR, PIM2, RNF112, RCAN3, CCNC, LAT2, TASP1, HEY1, NQO1, ANO9, GOSR1, GABRB2, CHD1, SLC14A1, DNAJC6, DECR2, GIMAP4, AKR1C3, HDAC9, PRDX5, SLC16A9, SLC25A30, IRAK1, ACTB, MEMO1, DCLK1, KCNK1, MAGED2, CELF5, GUCY2D, ARL9, TERF2IP, ACAD9, CLK3, DNM1L, TPD52L1, RNF128, TARS3, MN1, JDP2, TMEM38A, NUPR1, CISD1, KCNIP1, CRYBA4, CA10, MAGI1, CASZ1, PLTP, CD14, FGF13, RREB1, LRRC20, VCP, IRF2, ZNF383, IFT27, ECHDC1, LRRC32, N4BP2, NUAK2, AKAP1, MARK2, SARAF, NFE2L2, ERAL1, CASP6, PGAM5, SNRPA, ST8SIA3, AFF1, PCDH19, GNAZ, SCOC, SPON2, FBXL16, MDH2, EPS8L3, CRTC3, P4HA1, CCT6B, ELMO1, EIF4EBP1, PCDHA8, BAG3, BABAM1, MRPL1, NUF2, FMO1, DOK1, KIFC3, TTC3, SMIM12, SYN3, EGR1, TMEM132B, TMEM151B, KIAA0513, BRMS1L, PITHD1, GALNT11, CIRBP, THRB, AANAT, GMPS, CYTH4
Column: 41598_2021_93085_MOESM3_ESM.xlsx-Non-redundant_Genes-Attibute
Caption: and assign a weight to each attribute. They were (1) AdaBoost + Decision Tree, (**2**)  Supplementary Information 3

Genes (308): SLC4A11, RELL1, ZBTB16, ATOH8, PCSK1, SCG3, TENM2, SLC6A12, PARD3, PLPP1, ITPKB, BMP7, BEX4, SCG5, EPHA2, AIMP1, HSD11B2, TNFRSF12A, SLC16A2, AIG1, HTR2A, MPPED2, SIRT5, ACAD9, KLHL6, NDUFB9, EMP1, ACOT7, PLIN2, FXYD5, KIT, STAT5B, TIMM8B, DOK1, TRIM67, ILK, PHLDA2, MITF, RHOQ, NEBL, NMU, BOC, GABBR1, ZNF558, SYT1, SLC31A2, CCL2, VLDLR, SLC22A5, RPL39, GEM, SPTAN1, CBLN4, ATP5F1C, C20orf141, TGFBR3, SYNDIG1, TMEM38A, CD8A, PNRC1, CFC1, ZC3H12C, KCNIP1, SERTAD1, BDNF, ERBIN, MRPS5, PTPN5, CYTL1, NDUFB1, TUBG2, PGRMC1, GAD2, OLFM3, RNF112, PPEF1, CNTN6, NHERF1, COXFA4, AIMP2, CLIC1, MN1, TNNI2, SHMT1, RAB40B, FREM3, TXN, NDUFB2, FBXO2, CIRBP, RGS4, RPS6KA1, PPP1R7, PPP4R4, AKAP13, DNAJC6, TNFRSF1B, DBI, PGAM5, NDUFA1, HTR2C, KCNK3, NREP, ARF1, PNMT, YAP1, DHRS3, TBC1D1, ELL3, FBLN7, SHOX2, NUPR1, NDRG3, FOXC1, LPL, S1PR1, CCDC106, NFKBIE, SERPINA3, HIF3A, PARP16, EPS8L2, ECHDC3, FERMT3, GARIN5A, NDUFV1, SLC32A1, SQOR, SOBP, PENK, GNRH1, ROBO2, ATXN3L, STK3, MAPKAPK2, WSB2, MMEL1, AKR1C3, GALNT11, TNIP2, SPON2, TNFRSF10B, PPP1R11, FBXO9, CHDH, SLC25A3, FBLN5, FBXL16, HLA-DRA, HAP1, PIK3CG, CDKN2D, HMGN2, TMEM120A, CCND1, TASP1, TOX3, CYCS, WEE1, CTNNA1, CCT6B, IL18, BHLHE23, CAP2, ANXA3, ATP5MC1, CALML4, CRH, FURIN, LRRC1, ETF1, CRHBP, VIP, SMARCA4, PTGFRN, RAF1, NQO1, RIMBP2, ICA1, ATP5IF1, DHRS11, OAT, SIM2, CDK2, PRELP, STRIP2, TMT1B, MZT1, VSIG4, SOS1, OPRK1, HOMER2, NDUFA6, ZNG1A, RNASET2, CFAP126, UNG, HOPX, TAC1, GOLPH3L, BEX2, LY86, ROM1, SRGN, HSPB1, NOVA1, AANAT, ATXN3, BCL6, UQCRFS1, SLC43A3, CFHR1, TBC1D2B, NEFM, BASP1, LHX6, EGR2, ANXA2, EPCIP, NGFR, TCEAL4, EMP3, MAOB, C4B, SPEF1, ACTB, MICA, ABI2, GPSM3, STEAP3, GFAP, HVCN1, PIAS1, NUP42, C4BPB, SSTR1, MAGI1, SARAF, ARAF, TPD52L1, TUSC2, GPR34, RREB1, NRXN3, SCOC, IFI30, CYP39A1, CASZ1, UCHL1, SNED1, CHGB, TIMP1, CA10, SPRN, TMEM151B, CIDEC, NXPH1, VRK1, HTR7, HSD17B1, PLAGL1, SCG2, GADL1, ADD2, MAP3K3, NDUFA12, ALOX5, PDYN, AFF1, C11orf24, PNOC, CA4, STXBP4, RNASE6, BEX3, TPM4, MYB, CDC123, RAB3C, METTL14, ARHGEF40, BTG1, ADCYAP1, VWF, BEX1, TXNDC5, HAPLN3, TRPC3, DUSP6, NEK2, ARID5A, KLF10, NDUFV2, S100A6, SLN, STUM, CPVL, DGKG, CHD1, GRP, ANGPT1, MEST, DUSP4, PRDM2, HIPK3, RNF157, DUSP2, CAMK4
Column: 41598_2021_93085_MOESM6_ESM.xlsx-Genes-String-db_ID
Caption: Finally, we reached a list of 314 genes (the Genes sheet of Supplementary File **5**)  Supplementary Information 6

Paper: PMC8249453 (part 2 of 2)
